Gene lists read by software from the paper's tables and supplementary files (Rummagene). Names were converted to human gene symbols, whatever the organism studied; row order is not kept.

Genes (11): SNAI1 PROM1 EPCAM CDKN1A APC KRAS GAPDH BRAF AKT1 TP53 MMP9
Column: ijms-21-07766.nxml--Genes
Caption: Sigma Aldrich (St. Louis, Missouri, USA). The sequences of the genes are described in **Table 1**  Primer listEPCAMNM_019010.3KRASNM_002524.4NM_005343.4BRAFAKT1TP53NM_001455.4SNAI1NM_003068.5NM_003106.4NM_057179.3NM_024865.4CD133NM_000610.4MMP9CDKN1AAPCGAPDH

Paper: PMC7589365
